Paper: PMC9778316
Source: Rummagene, which extracts columns of genes from supplementary tables. Genes are given as human symbols even where the study used another organism, and not in the table's order.

Column: entropy-24-01727.pdf-1-Attribute_Nodes
Genes (7): HTR1E, PSMD1, RPS13, RPS16, RPS19, RPS25, RPS28

Column: entropy-24-01727.pdf-1-Attribute_Nodes_1
Genes (6): RPS17, RPS20, RPS23, RPS26, RPS29, RPS5

Column: entropy-24-01727.pdf-1-Attribute_Nodes_2
Genes (6): FAU, RPS15, RPS18, RPS21, RPS24, RPS27
